Source: Rummagene, which extracts columns of genes from supplementary tables. Genes are given as human symbols even where the study used another organism, and not in the table's order.

Genes (10): CKS2, DTL, GINS2, GMNN, MCM2, MCM4, MCM6, PCLAF, UBE2T, ZWINT
Column: ol-20-04-11903.nxml--Gene_symbol
Caption: within Cytoscape (Fig. 2C). A total of 10 nodes were identified as hub genes (**Table III**)  Ten hub genes in tumor tissues and gallbladder walls of gallbladder cancerDTLCKS2GMNNUBE2TMCM2MCM4MCM6ZWINTKIAA0101GINS2

Paper: PMC7412740
